Paper: PMC9274230
Source: Rummagene, which extracts columns of genes from supplementary tables. Genes are given as human symbols even where the study used another organism, and not in the table's order.

Column: ACP2022-6042518.nxml--Gene
Caption: sequence (% Cov (95)) between the control group and the experiment group were compared (**Table 1**)  The main different proteins between control_co-ip group and sunitinib_co-ip groupHNRNPABYBX1RPL23AHBDRPS13RPL7PRSS1HNRNPA3MYH10ATP2A1ACTN4
Genes (11): PRSS1, RPL23A, ATP2A1, HBD, HNRNPAB, YBX1, ACTN4, MYH10, RPL7, RPS13, HNRNPA3
